Paper: PMC12797904
Source: Rummagene, which extracts columns of genes from supplementary tables. Genes are given as human symbols even where the study used another organism, and not in the table's order.

Column: 12935_2025_Article_4091.nxml-Table_1-miR-145_target
Genes (9): ADAM19, EGFR, MAP3K1, MTDH, MYC, POU5F1, SMAD3, SOX9, TMOD3
